Paper: PMC8660860
Gene lists read by software from the paper's tables and supplementary files (Rummagene). Names were converted to human gene symbols, whatever the organism studied; row order is not kept.

Column: fphar-12-749035.nxml--Gene_name
Caption: in As/Ctrl group, DIP + As/As group, and DIP + As/Ctrl groups (Figures 2A–C; **Table 1**)  The differentially expressed proteins identified in different groups in this studyHSPE1SFNDAP3HRSP12RPS19RPL17RPL23ARPL27RPL34RPL35ARPL6RPL7NUDT1ACAT1SUB1ACOT2CRKARF4ARF5ALPIALPLA2MTXLNAANPEPANXA1ANXA11ATPIF1BCAT2CDC42CHMP1ACLUCOPZ1MMABCD55DNASE2DBTPOLDIP2DNAJC9DYNLRB1ERO1AEIF5AALDOAGTF3C4NMT1HNRNPA2B1HNRNPCHIST1H4AHIST1H2BAHLA-BITGB4IDH3BIDH3GJPT1KRT10KRT9KRT1KRT2LDHALIMCH1MIFMT1EMT1XMDN1CHCHD5MFFTIMM50MRPL11MRPL39MRPL43MRPS28NDUFA5NDUFA10NIBAN2NTMT1SIN3APDLIM5PPIL3PPIFPGK1SERBP1PAFAH1B2PRAF2VBP1XAB2PTGFRNCUTALIN7CPPP1R2PPME1S100A11SEC61BPKMRPL13RPL19RPL24RPL26RPL31RPS13RPS15ARPS5S100A4SRSF3PPP1R10ALBSH3BGRL3STAT5BSLIRPSTMN1PRDX3TMSB4XBTF3TAF6TAGLN2TPI1TRMT10CPUS1TPM3TUBB6TBCBUCHL5GALEATP6V1B2ZYX
Genes (123): CD55, GTF3C4, RPS15A, ACAT1, SLIRP, POLDIP2, LDHA, NDUFA10, ERO1A, TMSB4X, PPP1R2, TBCB, SFN, NTMT1, ALPL, RPL13, RPL23A, MMAB, SRSF3, TXLNA, MFF, DNASE2, HLA-B, ITGB4, LIMCH1, RPL26, ZYX, S100A4, RPL19, CHMP1A, SERBP1, ARF5, RPL27, UCHL5, PPIL3, TAF6, VBP1, ACOT2, BCAT2, NUDT1, RPL34, DBT, H2BC1, JPT1, S100A11, KRT1, BTF3, IDH3B, MRPS28, MDN1, MT1X, TIMM50, PUS1, MRPL43, NMT1, PAFAH1B2, NDUFA5, XAB2, PDLIM5, ATP5IF1, ALPI, MRPL11, COPZ1, H4C1, TRMT10C, MT1E, RPL31, TUBB6, HNRNPA2B1, PPME1, KRT2, TPI1, RPL35A, SUB1, PPIF, CLU, RPL6, CDC42, ARF4, PKM, ALB, MRPL39, PRDX3, CRK, CUTA, CHCHD5, KRT9, NIBAN2, ALDOA, RPS19, DNAJC9, PGK1, ANXA1, STAT5B, LIN7C, RIDA, KRT10, STMN1, RPL7, PTGFRN, DYNLRB1, ANXA11, TAGLN2, RPL24, ANPEP, PPP1R10, DAP3, RPL17, RPS13, HNRNPC, ATP6V1B2, GALE, IDH3G, A2M, PRAF2, TPM3, RPS5, SEC61B, EIF5A, HSPE1, SIN3A, SH3BGRL3, MIF
